Paper: PMC5039423
Gene lists read by software from the paper's tables and supplementary files (Rummagene). Names were converted to human gene symbols, whatever the organism studied; row order is not kept.

Column: biomolecules-06-00037-s001.docx-1-Gene
Caption: Click here for additional data file
Genes (9): ZNF582, ADD1, DBNDD2, RAPGEF5, EPAS1, HOXA9, TLR4, GCNT4, TSTD1
